Paper: PMC10872854
Source: Rummagene, which extracts columns of genes from supplementary tables. Genes are given as human symbols even where the study used another organism, and not in the table's order.

Column: v319.xml-Table_2-MARKER
Genes (14): B3GAT1, CD19, CD33, CD38, EOMES, FCGR3B, KLRC2, KLRD1, KLRF1, KLRG1, KLRK1, LILRB1, NCAM1, NCR3
